Paper: PMC12745060
Source: Rummagene, which extracts columns of genes from supplementary tables. Genes are given as human symbols even where the study used another organism, and not in the table's order.

Column: ACEL-25-e70332-s001.xlsx-POSTAR3_RBS_module_RBP_binding-RBP
Genes (6): ALYREF, CSTF2, NUDT16L1, SRRM4, SRSF1, YTHDC1
